Paper: PMC3050856
Source: Rummagene, which extracts columns of genes from supplementary tables. Genes are given as human symbols even where the study used another organism, and not in the table's order.

Column: 1471-2407-11-80-S4.XLS-P53_UPREG_GENES_1-Unnamed_2
Caption: 13; 2. Interferon induced genes (n = 5); 3. Ubiquitin pathway (n = 5); **4**  Additional file 4p53 family regulated genes  Click here for file
Genes (38): UBE2C, PLOD2, GJA1, MCM6, NUP210, SLC16A1, CDC20, MMP1, ISG20, PCNA, MMP3, MELK, CDC25B, LAMB3, CDH3, CCNB2, STAT1, SLC2A1, CCNB1, EBP, SLURP1, DTX3L, COL7A1, CALML5, MCM4, CDH15, APOBEC3B, CKS2, CXCL14, CKS1B, CDKN2A, IDO1, NUSAP1, AGRN, TFF3, KRT10, CXCL8, TK1

Column: 1471-2407-11-80-S2.XLS-Sheet1-GENE_LIST
Caption: validation by RQ-PCR using the Taqman Low Density Array card (TLDA) format (Additional File **2**)  Additional file 2List of genes taken up for validation  Click here for file
Genes (67): MELK, SLC16A1, SMC4, EBP, APOBEC3B, CKS2, CDC20, TFF3, DTX3L, RPL13A, MCM6, CAPNS2, DYNLL1, HOPX, CKS1B, KRT17, KRTDAP, MMP1, MAFB, CDKN2A, PLOD2, CSTB, RPL9, MMP3, NUSAP1, AGRN, STAT1, COL7A1, CXCL8, IGF2BP2, GJA1, CCNB2, TIMM8B, NUP210, DBI, TPD52L1, B4GALT1, RPL10A, CALML5, SLC2A1, PARP14, IDO1, SPINK5, ISG15, MCM4, SLURP1, CDH3, ISG20, TK1, KRT10, UBE2C, CDC25B, CRNN, FCGBP, HEBP2, RGS5, BPIFB1, DAPL1, RPS8, RPS3A, FBLN1, LAMB3, CCNB1, CXCL14, TOP2A, CD36, PCNA

Column: 1471-2407-11-80-S3.XLS-Sheet1-GENE_SYMBOL
Caption: or not they were known to be involved in cervical tumorigenesis (Tables 2 and **3**)  Additional file 3Identified genes linked to specific pathways  Click here for file
Genes (26): NUSAP1, KRT17, CKS1B, EBP, DTX3L, PCNA, CDKN2A, IGF2BP2, CDC25B, ASB16, STAT1, UBE2C, TK1, CCNB2, SLC2A1, MCM4, ISG20, MELK, SLC16A1, CDC20, APOBEC3B, SMC4, CCNB1, TOP2A, MCM6, CKS2

Column: 1471-2407-11-80-S1.XLS-SF1_4_CLASS_SIGN_GENES_by_micro-Unnamed_5
Caption: above, genes that were found to be differentially expressed between the four classes (Normal, CIN**1**)  Additional file 1List of genes differentially expressed identified by microarray analysis  Click here for file
Genes (53): CALML5, KRTDAP, PARP14, NUSAP1, TFF3, CDKN2A, CSTB, COL7A1, DYNLL1, BPIFB1, SLC2A1, CCNB1, TIMM8B, CKS2, SPINK5, TOP2A, CRNN, KRT10, HEBP2, AGRN, PCNA, DTX3L, CDH3, MMP1, CD36, LAMB3, CDC20, PLOD2, ISG20, FBLN1, B4GALT1, CKS1B, IGF2BP2, FCGBP, CXCL8, CCNB2, CDC25B, SLC16A1, STAT1, CXCL14, SLURP1, EBP, DBI, DAPL1, IDO1, KRT17, NUP210, TPD52L1, MAFB, CAPNS2, GJA1, MMP3, APOBEC3B

Column: 1471-2407-11-80-S1.XLS-SF1_4_CLASS_SIGN_GENES_by_micro-Unnamed_15
Genes (54): BPIFB1, PCNA, DTX3L, CDC25B, CDC20, CKS1B, ISG20, FCGBP, SLC16A1, TOP2A, FBLN1, SPINK5, HEBP2, DBI, STAT1, CALML5, KRTDAP, DAPL1, CXCL8, SMC4, CXCL14, UBE2C, TK1, B4GALT1, NUP210, CD36, RPS8, EBP, CDH3, CAPNS2, LAMB3, SLURP1, AGRN, CCNB1, MCM6, IDO1, FERMT1, APOBEC3B, CKS2, TFF3, KRT17, CDKN2A, CRNN, KRT10, TIMM8B, SLC2A1, PARP14, TPD52L1, MMP1, CSTB, GJA1, MAFB, COL7A1, NUSAP1

Column: 1471-2407-11-80-S1.XLS-SF1_4_CLASS_SIGN_GENES_by_micro-Unnamed_25
Genes (59): CDH3, RPS8, FCGBP, APOBEC3B, CAPNS2, CKS2, FBLN1, CKS1B, CDKN2A, B4GALT1, IDO1, HEBP2, DAPL1, DYNLL1, CRNN, DBI, RPS3A, KRT17, RPL13A, SLC2A1, GJA1, FERMT1, TFF3, TPD52L1, EBP, SLURP1, KRT10, IGF2BP2, TOP2A, UBE2C, COL7A1, PARP14, CSTB, PCNA, CCNB1, CCNB2, SPINK5, NUP210, MMP1, NUSAP1, LAMB3, MMP3, ISG20, RPL9, STAT1, MAFB, CDC20, RPL10A, DTX3L, TIMM8B, BPIFB1, SLC16A1, CDC25B, PLOD2, CXCL14, CD36, AGRN, KRTDAP, CALML5

Column: 1471-2407-11-80-S1.XLS-SF1_4_CLASS_SIGN_GENES_by_micro-Unnamed_36
Genes (61): RGS5, TPD52L1, TK1, CXCL14, TIMM8B, IGF2BP2, APOBEC3B, SLC16A1, IDO1, SMC4, EBP, CXCL8, SLC2A1, PLOD2, NUP210, DBI, B4GALT1, AGRN, DAPL1, PARP14, CSTB, CCNB2, MAFB, KRT17, RPS8, FCGBP, MCM6, SLURP1, ISG20, TFF3, FERMT1, STAT1, CRNN, ISG15, FBLN1, CDC25B, BPIFB1, MCM4, SPINK5, MELK, CALML5, CDKN2A, DTX3L, MMP1, DYNLL1, LAMB3, HEBP2, KRTDAP, CCNB1, PCNA, GJA1, CDH3, COL7A1, KRT10, CKS1B, CDC20, CD36, UBE2C, CKS2, TOP2A, CAPNS2

Column: 1471-2407-11-80-S1.XLS-SF1_4_CLASS_SIGN_GENES_by_micro-SAM_ANALYSIS_-_4_CLASS_-_MED_NORM
Genes (62): PCNA, TIMM8B, DYNLL1, NUP210, GJA1, CALML5, UBE2C, SPINK5, KRTDAP, CDH3, KRT10, AGRN, CDC25B, RPS8, FERMT1, FCGBP, BPIFB1, RGS5, MCM4, EBP, MAFB, CDKN2A, RPL9, TOP2A, DBI, CCNB2, TK1, CCNB1, SMC4, MCM6, B4GALT1, IDO1, COL7A1, CKS1B, CXCL14, CKS2, PARP14, MELK, IGF2BP2, CD36, CRNN, DTX3L, CXCL8, CAPNS2, CSTB, APOBEC3B, RPL13A, SLC16A1, CDC20, TFF3, DAPL1, ISG20, KRT17, STAT1, RPL10A, TPD52L1, SLURP1, PLOD2, RPL26, NUSAP1, RPS25, HEBP2

Column: 1471-2407-11-80-S1.XLS-SF1_4_CLASS_SIGN_GENES_by_micro-SAM_ANALYSIS___LOWESS_NORMALIZATION
Genes (57): DYNLL1, TFF3, SPINK5, CXCL14, MCM6, HEBP2, SMC4, CALML5, KRT10, CDC20, CSTB, KRTDAP, CKS1B, TIMM8B, FCGBP, LAMB3, ISG20, CXCL8, BPIFB1, GJA1, STAT1, PCNA, CDKN2A, APOBEC3B, EBP, TPD52L1, DBI, CD36, IGF2BP2, AGRN, RGS5, CKS2, DAPL1, CCNB1, KRT17, FERMT1, CRNN, TK1, MAFB, CDC25B, DTX3L, B4GALT1, COL7A1, RPS8, ISG15, SLC16A1, MELK, UBE2C, PARP14, CCNB2, TOP2A, CAPNS2, NUP210, PLOD2, MCM4, SLURP1, NUSAP1

Column: 1471-2407-11-80.nxml--Unnamed_0
Caption: or not they were known to be involved in cervical tumorigenesis (Tables 2 and **3**)  Genes Known To Be Up or Down-Regulated In Cervical Cancers Found Also In Our StudyGENE SYMBOLCCNB1CDC20CDC25BCDH3CDKN2ACKS2DTX3LINDO/IDO1ISG15/G1P2ISG20KRT17LAMB3MCM4MCM6MMP1MMP3SLC2A1STAT1TK1TOP2AUBE2CCIN3PCNAFBLN1CD36CXCL14GJA1KRT10
Genes (74): PCNA, COL7A1, RPS8, TK1, FBLN1, CD36, TMEM123, CKS2, CKS1B, AGRN, KRT10, CCNB1, SMC4, ISG20, MCM4, DTX3L, CAPNS2, B4GALT1, HEBP2, MMP1, PLOD2, CCNB2, APOBEC3B, SLURP1, CXCL8, DAPL1, CSTB, TPD52L1, KLK9, IDO1, FST, CDC25B, SLC2A1, GJA1, RPL10A, CDC20, MELK, CXCL14, KRT17, RPL13A, GLB1L3, DYNLL1, CRNN, CDH3, MCM6, ASB16, UBE2C, THOC6, NUP210, HOPX, TFF3, DBI, TOP2A, CALML5, MAFB, MMP3, IGF2BP2, KRTDAP, EBP, RPL9, CCL18, RGS5, RASSF6, FCGBP, CDKN2A, SPINK5, NUSAP1, STAT1, ISG15, PARP14, LAMB3, BPIFB1, TIMM8B, SLC16A1

Column: 1471-2407-11-80.nxml--GENE_SYMBOL
Genes (36): THOC6, CAPNS2, PLOD2, FERMT1, DBI, TFF3, SPINK5, FCGBP, CALML5, ASB16, TMEM123, AGRN, KRTDAP, HEBP2, NUSAP1, HOPX, MELK, KLK9, GLB1L3, CCNB2, FST, CKS1B, CRNN, SMC4, IGF2BP2, DAPL1, APOBEC3B, NUP210, CCL18, SLC16A1, SLURP1, EBP, RASSF6, CSTB, CXCL8, COL7A1

Column: 1471-2407-11-80.nxml--Unnamed_1
Genes (25): CDC20, MCM4, CKS2, CDH3, TK1, DTX3L, MMP3, GJA1, TOP2A, PCNA, CXCL14, CD36, UBE2C, STAT1, MCM6, LAMB3, KRT10, SLC2A1, CDC25B, ISG20, KRT17, FBLN1, CDKN2A, MMP1, CCNB1
